Paper: PMC9411634
Gene lists read by software from the paper's tables and supplementary files (Rummagene). Names were converted to human gene symbols, whatever the organism studied; row order is not kept.

Column: 41467_2022_32523_MOESM4_ESM.xlsx-Fig3_g-Unnamed_0
Genes (6): SNAI2 TWIST1 VIM ZEB1 ZEB2 SNAI1

Column: 41467_2022_32523_MOESM4_ESM.xlsx-Fig3_j_BT20-Unnamed_0; 41467_2022_32523_MOESM4_ESM.xlsx-Fig3_j_HCC1806-Unnamed_0
Genes (9): SNAI1 ZEB2 TWIST1 VIM MKI67 CDH2 CDH1 ZEB1 SNAI2

Column: 41467_2022_32523_MOESM4_ESM.xlsx-Fig3_L_HCC1806-Unnamed_0
Genes (10): ZEB1 TWIST1 ZEB2 MKI67 EPCAM SNAI2 CDH2 SNAI1 VIM CDH1

Column: 41467_2022_32523_MOESM4_ESM.xlsx-Fig3_L_BT20-Unnamed_0
Genes (9): SNAI1 VIM EPCAM SNAI2 CDH1 ZEB1 ZEB2 MKI67 TWIST1

Column: 41467_2022_32523_MOESM4_ESM.xlsx-Fig4_b-Unnamed_0; 41467_2022_32523_MOESM4_ESM.xlsx-Fig4_h-Unnamed_0; 41467_2022_32523_MOESM4_ESM.xlsx-SuppFig7_d-Unnamed_0
Genes (7): VIM ZEB1 ZEB2 SNAI1 CDH1 TWIST1 SNAI2

Column: 41467_2022_32523_MOESM4_ESM.xlsx-Fig6_r-Unnamed_0
Genes (5): CDH2 VIM ZEB2 SNAI1 SNAI2

Column: 41467_2022_32523_MOESM4_ESM.xlsx-SuppFig4_d-Unnamed_0; 41467_2022_32523_MOESM4_ESM.xlsx-SuppFig4_e-Unnamed_0
Genes (5): ZEB1 MKI67 CDH1 ZEB2 VIM

Column: 41467_2022_32523_MOESM4_ESM.xlsx-SuppFig4_f-Unnamed_0
Genes (7): ZEB2 MKI67 CDH1 VIM SNAI1 ZEB1 SNAI2

Column: 41467_2022_32523_MOESM4_ESM.xlsx-SuppFig9_g-Unnamed_0
Genes (7): TGFB2 FN1 TGFBR2 TGFB1 CXCL12 COL3A1 BMPR2
